Paper: PMC6141548
Gene lists read by software from the paper's tables and supplementary files (Rummagene). Names were converted to human gene symbols, whatever the organism studied; row order is not kept.

Column: 41421_2018_50_MOESM3_ESM.xlsx-Sheet1-Unnamed_2
Caption: Transcription kit (Signal way Biotechnology). qPCR was performed with SYBR Green I Master (Roche, 0**4**)  Supplementary Table S4
Genes (80): AGO3, AKAP13, AKT3, ALG8, ANK1, ARHGAP6, ASTN1, ATP9B, BMPR2, CACNA1A, CACNA1B, CACNA1C, CACNA1D, CACNA1E, CACNA2D1, CACNB2, CAMK1, CAMK2G, CAMK4, CD99L2, CPSF6, DENND1A, DRC8, EPHA5, ERC1, FGFR2, GABRA4, GLT1D1, GRIA1, GRIN2A, GRK4, GRM1, IPO9, LATS1, LMTK2, LRRFIP1, MAP3K7, MAP3K9, MAP4K3, MAP4K5, MAPK1, MARK4, MCF2, MCTP1, MERTK, NEK1, NTRK2, PCTP, PHF11, PIK3C3, PKD2, PKN2, PLXND1, PPFIA2, PPIG, PRKCB, QKI, RIMS1, RIMS2, SMAD5, STAU2, STK17A, STK38, SV2B, SYT1, TAOK1, TAX1BP1, TBC1D19, THRB, TLE1, TNRC6A, TRIM72, TSPAN15, TULP4, UBAP2, VAPA, WDR41, ZCCHC17, ZNF484, ZNF609
